Paper: PMC10350819
Source: Rummagene, which extracts columns of genes from supplementary tables. Genes are given as human symbols even where the study used another organism, and not in the table's order.

Column: EMBJ-42-e113168-s003.pdf-6-Unnamed_2; EMBJ-42-e113168-s007.pdf-100-Unnamed_2
Caption: sequenced to identify sgRNAs enriched in high or low GFP populations (see Appendix Table **S2**)  Appendix S1  Click here for additional data file
Genes (15): ADAM8, BRD4, EIF3B, EIF3G, HNRNPH1, HUWE1, KLF7, LUC7L3, PNISR, PUF60, RBM3, RPLP2, SNRNP70, TAF4, TNPO3

Column: EMBJ-42-e113168-s003.pdf-7-ENSG00000134684; EMBJ-42-e113168-s003.pdf-7-YARS; EMBJ-42-e113168-s007.pdf-101-ENSG00000134684; EMBJ-42-e113168-s007.pdf-101-YARS
Caption: sequenced to identify sgRNAs enriched in high or low GFP populations (see Appendix Table **S2**)  Appendix S1  Click here for additional data file
Genes (22): ADH1A, BBC3, CAPNS1, CDH3, DCAF7, EIF3I, ELAVL3, EP300, GTF2A1, HAPSTR1, KBTBD2, KCNK1, MIER3, MRGPRF, MRM3, NLK, PCSK5, RARA, SOCS2, TEK, TLR1, ZFR

Column: EMBJ-42-e113168-s003.pdf-8-ENSG00000080618; EMBJ-42-e113168-s003.pdf-8-CPB2; EMBJ-42-e113168-s007.pdf-102-ENSG00000080618; EMBJ-42-e113168-s007.pdf-102-CPB2
Caption: sequenced to identify sgRNAs enriched in high or low GFP populations (see Appendix Table **S2**)  Appendix S1  Click here for additional data file
Genes (22): ALDH1A3, BANP, CDYL, CTSF, DCAF10, DDIT3, GFPT1, GPR68, KARS1, LGR6, NAT8, NSG2, P2RX6, PHF6, PRELID1, PRRG3, RPL27, S100A1, TCEANC, THAP4, TRPC3, VEZT

Column: EMBJ-42-e113168-s003.pdf-9-ENSG00000177963; EMBJ-42-e113168-s003.pdf-9-RIC8A; EMBJ-42-e113168-s007.pdf-103-ENSG00000177963; EMBJ-42-e113168-s007.pdf-103-RIC8A
Caption: sequenced to identify sgRNAs enriched in high or low GFP populations (see Appendix Table **S2**)  Appendix S1  Click here for additional data file
Genes (22): AARS1, ABCA2, AGA, ECD, HTATSF1, ILF3, KCNQ3, KPNB1, MYT1L, ORC2, POLR2A, RHEB, RPS6KB1, SLC25A23, SMU1, SNU13, SOX11, TSC1, WDR26, WTAP, YPEL5, ZNF90

Column: EMBJ-42-e113168-s003.pdf-10-ENSG00000186591; EMBJ-42-e113168-s003.pdf-10-UBE2H; EMBJ-42-e113168-s007.pdf-104-ENSG00000186591; EMBJ-42-e113168-s007.pdf-104-UBE2H
Caption: sequenced to identify sgRNAs enriched in high or low GFP populations (see Appendix Table **S2**)  Appendix S1  Click here for additional data file
Genes (22): ARGLU1, ATXN7, BPTF, CCAR1, DHH, EFTUD2, FOXK2, IL18RAP, KRTAP11-1, MAX, MYEOV, PAN2, PCBP1, PDCD10, PPP1R10, PPP4R2, PRPF31, PTEN, SRSF2, SRSF7, TAF5L, TMED2

Column: EMBJ-42-e113168-s003.pdf-11-ENSG00000175550; EMBJ-42-e113168-s003.pdf-11-DRAP1; EMBJ-42-e113168-s007.pdf-105-ENSG00000175550; EMBJ-42-e113168-s007.pdf-105-DRAP1
Caption: sequenced to identify sgRNAs enriched in high or low GFP populations (see Appendix Table **S2**)  Appendix S1  Click here for additional data file
Genes (22): BABAM1, CLP1, DAD1, GID8, ICE1, MLC1, MRPL11, MRPL18, NEB, NEDD9, OXCT2, PRPF38B, PTDSS1, SEC61A1, SLC16A3, SNRPD1, TADA2B, TSPY8, UBAP2L, UBL5, USP46, ZFPL1

Column: EMBJ-42-e113168-s003.pdf-12-ENSG00000136875; EMBJ-42-e113168-s003.pdf-12-PRPF4; EMBJ-42-e113168-s007.pdf-106-ENSG00000136875; EMBJ-42-e113168-s007.pdf-106-PRPF4
Caption: sequenced to identify sgRNAs enriched in high or low GFP populations (see Appendix Table **S2**)  Appendix S1  Click here for additional data file
Genes (22): ALKBH4, APC, BICD2, CACHD1, CAMK1G, CRTC1, DRAM2, FOXA1, HPS6, KLF5, NOTCH3, PSMF1, SENP6, SLC6A7, SUPT16H, TARDBP, TCEAL1, TICRR, TRAPPC4, WDR33, XKR3, ZBTB37

Column: EMBJ-42-e113168-s003.pdf-13-ENSG00000103647; EMBJ-42-e113168-s003.pdf-13-CORO2B; EMBJ-42-e113168-s007.pdf-107-ENSG00000103647; EMBJ-42-e113168-s007.pdf-107-CORO2B
Caption: sequenced to identify sgRNAs enriched in high or low GFP populations (see Appendix Table **S2**)  Appendix S1  Click here for additional data file
Genes (22): AMIGO3, BCL6B, CFAP410, CLEC18A, CRAT, FBXL6, FCER2, HS6ST3, IGLL5, LLGL1, MAMSTR, MRGPRX1, MTHFD2, RBM10, RBPMS, SETDB1, SGF29, SON, TEAD3, TMCC3, TRIM64B, XPNPEP3

Column: EMBJ-42-e113168-s003.pdf-14-ENSG00000164048; EMBJ-42-e113168-s003.pdf-14-ZNF589; EMBJ-42-e113168-s007.pdf-108-ENSG00000164048; EMBJ-42-e113168-s007.pdf-108-ZNF589
Caption: sequenced to identify sgRNAs enriched in high or low GFP populations (see Appendix Table **S2**)  Appendix S1  Click here for additional data file
Genes (22): ARMC7, BRD8, CD81, COL26A1, DCPS, DIDO1, DPP7, EIF4G2, ETV5, FIP1L1, HSD17B8, LRRC70, LSMEM2, MAT2A, MEIS1, NEDD4, PABPC1L, PCID2, RBM15B, SYS1, TIMP1, VIRMA

Column: EMBJ-42-e113168-s003.pdf-15-ENSG00000175198; EMBJ-42-e113168-s003.pdf-15-PCCA; EMBJ-42-e113168-s007.pdf-109-ENSG00000175198; EMBJ-42-e113168-s007.pdf-109-PCCA
Caption: sequenced to identify sgRNAs enriched in high or low GFP populations (see Appendix Table **S2**)  Appendix S1  Click here for additional data file
Genes (22): AQP12B, ARMC5, BET1, BUD31, CAPN15, CAPN5, CAST, CLDN9, DUT, FAM53B, GARIN3, H2BC21, IGF2BP1, JAG2, NECAP1, PIK3R3, PRMT2, RBM11, RUNX1T1, SART3, TSPYL4, WDFY4

Column: EMBJ-42-e113168-s003.pdf-16-ENSG00000187555; EMBJ-42-e113168-s003.pdf-16-USP7; EMBJ-42-e113168-s007.pdf-110-ENSG00000187555; EMBJ-42-e113168-s007.pdf-110-USP7
Caption: sequenced to identify sgRNAs enriched in high or low GFP populations (see Appendix Table **S2**)  Appendix S1  Click here for additional data file
Genes (22): C9orf40, CELA2B, EIF1B, FOXN1, H2BC26, KAT8, KLHDC4, LMO2, MON2, NBPF6, PPIAL4G, PPP5C, RBM17, RPRM, RSPH14, SLC39A9, SOX12, SSX1, TIMM10, TMEM229B, TPR, ZNF621

Column: EMBJ-42-e113168-s003.pdf-17-ENSG00000136541; EMBJ-42-e113168-s003.pdf-17-ERMN; EMBJ-42-e113168-s007.pdf-111-ENSG00000136541; EMBJ-42-e113168-s007.pdf-111-ERMN
Caption: sequenced to identify sgRNAs enriched in high or low GFP populations (see Appendix Table **S2**)  Appendix S1  Click here for additional data file
Genes (13): CNBD1, COBLL1, E2F1, FAM180B, HDDC2, INTS7, NEK1, PPP1R3E, RACGAP1, RBFOX2, RBM33, SFTPC, WDR82

Column: EMBJ-42-e113168-s003.pdf-26-Gene_ID; EMBJ-42-e113168-s003.pdf-26-Gene_symbol; EMBJ-42-e113168-s007.pdf-120-Gene_ID; EMBJ-42-e113168-s007.pdf-120-Gene_symbol
Caption: sequenced to identify sgRNAs enriched in high or low GFP populations (see Appendix Table **S2**)  Appendix S1  Click here for additional data file
Genes (5): HNRNPH1, HUWE1, PNISR, RBM3, TNPO3

Column: EMBJ-42-e113168-s003.pdf-27-ENSG00000104852; EMBJ-42-e113168-s003.pdf-27-SNRNP70; EMBJ-42-e113168-s007.pdf-121-ENSG00000104852; EMBJ-42-e113168-s007.pdf-121-SNRNP70
Caption: sequenced to identify sgRNAs enriched in high or low GFP populations (see Appendix Table **S2**)  Appendix S1  Click here for additional data file
Genes (8): BRD4, EIF3B, EIF3G, KLF7, PUF60, RPLP2, SNRNP70, TAF4

Column: EMBJ-42-e113168-s003.pdf-28-ENSG00000108848; EMBJ-42-e113168-s003.pdf-28-LUC7L3; EMBJ-42-e113168-s007.pdf-122-ENSG00000108848; EMBJ-42-e113168-s007.pdf-122-LUC7L3
Caption: sequenced to identify sgRNAs enriched in high or low GFP populations (see Appendix Table **S2**)  Appendix S1  Click here for additional data file
Genes (8): ADAM8, DCAF7, GTF2A1, LUC7L3, NLK, RARA, TEK, YARS1

Column: EMBJ-42-e113168-s003.pdf-29-ENSG00000099139; EMBJ-42-e113168-s003.pdf-29-PCSK5; EMBJ-42-e113168-s007.pdf-123-ENSG00000099139; EMBJ-42-e113168-s007.pdf-123-PCSK5
Caption: sequenced to identify sgRNAs enriched in high or low GFP populations (see Appendix Table **S2**)  Appendix S1  Click here for additional data file
Genes (8): ADH1A, CDH3, ELAVL3, KCNK1, MRM3, PCSK5, SOCS2, TLR1

Column: EMBJ-42-e113168-s003.pdf-30-ENSG00000155545; EMBJ-42-e113168-s003.pdf-30-MIER3; EMBJ-42-e113168-s007.pdf-124-ENSG00000155545; EMBJ-42-e113168-s007.pdf-124-MIER3
Caption: sequenced to identify sgRNAs enriched in high or low GFP populations (see Appendix Table **S2**)  Appendix S1  Click here for additional data file
Genes (9): ECD, HTATSF1, KPNB1, MIER3, SMU1, SOX11, WDR26, WTAP, YPEL5

Column: EMBJ-42-e113168-s003.pdf-31-ENSG00000129351; EMBJ-42-e113168-s003.pdf-31-ILF3; EMBJ-42-e113168-s007.pdf-125-ENSG00000129351; EMBJ-42-e113168-s007.pdf-125-ILF3
Caption: sequenced to identify sgRNAs enriched in high or low GFP populations (see Appendix Table **S2**)  Appendix S1  Click here for additional data file
Genes (10): ILF3, PDCD10, PPP1R10, PRPF31, PTEN, SNU13, SRSF2, SRSF7, TSC1, UBE2H

Column: EMBJ-42-e113168-s003.pdf-32-ENSG00000105618; EMBJ-42-e113168-s003.pdf-32-PRPF31; EMBJ-42-e113168-s007.pdf-126-ENSG00000105618; EMBJ-42-e113168-s007.pdf-126-PRPF31
Caption: sequenced to identify sgRNAs enriched in high or low GFP populations (see Appendix Table **S2**)  Appendix S1  Click here for additional data file
Genes (7): ARGLU1, BPTF, CCAR1, IL18RAP, MAX, PAN2, PCBP1

Column: EMBJ-42-e113168-s003.pdf-33-ENSG00000163635; EMBJ-42-e113168-s003.pdf-33-ATXN7; EMBJ-42-e113168-s007.pdf-127-ENSG00000163635; EMBJ-42-e113168-s007.pdf-127-ATXN7
Caption: sequenced to identify sgRNAs enriched in high or low GFP populations (see Appendix Table **S2**)  Appendix S1  Click here for additional data file
Genes (8): ATXN7, DHH, EFTUD2, KPNA1, TAF5L, TMED2, TNPO1, TNPO2

Column: EMBJ-42-e113168-s003.pdf-34-ENSG00000182481; EMBJ-42-e113168-s003.pdf-34-KPNA2; EMBJ-42-e113168-s007.pdf-128-ENSG00000182481; EMBJ-42-e113168-s007.pdf-128-KPNA2
Caption: sequenced to identify sgRNAs enriched in high or low GFP populations (see Appendix Table **S2**)  Appendix S1  Click here for additional data file
Genes (8): IPO4, IPO5, KPNA2, KPNA3, KPNA4, KPNA5, KPNA6, KPNA7

Column: EMBJ-42-e113168-s003.pdf-35-ENSG00000205339; EMBJ-42-e113168-s003.pdf-35-IPO7; EMBJ-42-e113168-s007.pdf-129-ENSG00000205339; EMBJ-42-e113168-s007.pdf-129-IPO7
Caption: sequenced to identify sgRNAs enriched in high or low GFP populations (see Appendix Table **S2**)  Appendix S1  Click here for additional data file
Genes (6): IPO11, IPO13, IPO7, IPO8, IPO9, TPR
